Source: Rummagene, which extracts columns of genes from supplementary tables. Genes are given as human symbols even where the study used another organism, and not in the table's order.

Genes (2295): KCNH7 SPAG1 FAM131B ADGB PLCL2 VRK2 MARK4 WNT2B UBXN11 AP2B1 MLYCD CSGALNACT1 CMBL GPC6 CYBA IFITM1 ACVR1 SORBS1 MXRA8 B9D1 FGGY SH3TC1 CDK5R2 FMNL1 SEMA3E THSD7B UNC80 FRAT1 USH2A NOL3 TOM1L1 LONRF1 ANOS1 STK3 SORCS2 SLC25A42 LRRTM1 ABRACL MAP1LC3A ERICH1 PLK3 PTPRZ1 SSH1 PLCH2 DDX1 HID1 RAPGEF6 VPS37B TUBB4A LGALS8 KCNH4 JPH4 CASP7 KDM4C PTPA MARK2 SLC38A4 ATP2B4 NSD3 UBA52 C11orf96 APOLD1 MTUS1 EEF1A2 CDK5RAP2 RIC8B RWDD3 MAP3K8 CMAS GALM SPEG ID4 DLG3 RNF14 MTSS1 ABCA7 LSAMP RGS7 NWD2 GPR156 OPCML HMX1 UNC5C B4GALNT1 AIF1L SLF1 FJX1 PITPNC1 MAPK12 TMEM59L ANO1 FAF2 ELAVL3 STK25 TMTC4 RAPGEF4 EIF4G3 CYLD LHFPL5 DOK4 HSPB1 RAB6B NPTX2 UBR2 SAMD11 MYO10 KIAA1614 TMOD3 SH3RF2 RHOC TMEM170B COL25A1 MFHAS1 DAPK2 ZFHX4 VIM ZNF281 IQSEC1 SMAD3 GRIN2D SORCS3 DLK2 KRT8 DIPK1C HES4 LTBP3 CHST3 LTBP4 MEGF6 RASSF8 CAPN5 C1orf54 BTBD3 RPL7 TMEM184A GULP1 NR3C1 HMCN2 MSTN GDPD5 CHRNB4 EPHA10 PTPRH KIF3C NTRK3 ATG9B CD22 DNER COL9A3 TPM1 NHS DLL3 TRIM2 ZNF407 HES1 FNDC3B FAM53B SHD INTS8 RCOR2 TIGAR FGFR1 PTGER3 EPHB3 TMPO UBE4B ERBB2 STK10 ASIC4 SPATA13 NIN SLC39A8 MESD NACAD MID1 SEPTIN4 CASP6 NENF SPA17 SNPH DERL3 CACNG4 RFX3 ARHGEF11 GAD1 LATS2 DRP2 BRSK1 TBC1D9 KSR1 GRAMD1A PRKAR2B EHBP1 TJP2 LRIG3 B4GALT3 NPHS1 SNCAIP KIF1A SH3BGRL3 GOLGA7B RGS16 DPYSL4 CBLN2 C19orf12 HS3ST2 OLIG2 ANK2 TOX2 PARP14 CRTAC1 TTYH3 CA8 CHEK1 FAXDC2 SNX16 PACS1 CALHM4 VPS13D L3MBTL3 LPAR2 CHD9 GABRG3 CFAP221 RGS2 ST6GAL1 DPP10 LIN9 CDH18 NEMP1 OCA2 PRELID2 TMCC2 KCNT2 DPYD AKAP6 SULF1 LNX1 PEX16 COL4A1 ZNF668 TCF7L1 COLGALT2 MMP24OS CTDSP2 SLC18A2 ARHGEF12 RPH3A KCND1 GRID2IP PDZK1 WWTR1 FKBP5 TTC19 RIMS4 LRP12 TOM1L2 TESMIN TRIM46 SDCCAG8 SNX29 ACER2 SLC17A6 EVL PAX2 CFAP299 FKBP15 SYNPR ITIH1 RAB11FIP2 CBX5 KIF12 MTHFD1 KANSL1 TGFB1 TMEM163 TMEM176A CCDC33 FAM43A HOMER1 MAML2 MYOM2 PRKG1 EEF2K LRRC9 PDE4B TSKU GAS6 REEP3 CACNB4 RAB34 GTF2I TRIM5 RIPOR3 MCF2L DUSP8 ARHGEF16 UACA KDM2B ELAVL2 NEXN RAPGEF5 NRN1 SCHIP1 STK32B NKAIN4 PDPN FUBP3 UBR3 PPP1R1C FCHO1 PTGFRN OLFM3 GRB10 PBX2 PTPRS FANCA NCAN SPIRE1 ANKRD6 PLEKHA5 XPO6 CHN1 IFT122 SPC25 DLGAP3 TFEB SLITRK1 FBN1 CADPS2 CPEB4 HES5 TRIM3 TRAM1 ATCAY FLRT3 UBE2Q2 ATAD2 WDR72 GABRB3 FAM241B DNAJC19 GNG12 ZNF536 GPD2 RBPMS CNTNAP2 PHLDB2 VSX2 AK4 KDM6B RHOQ YAP1 AGAP3 TRIM67 NEFM RET EMP3 CTNNA2 FRYL GDAP1L1 CDC45 FAIM2 RAB9B RNF175 AKAP19 CHAF1B PHACTR4 CTSB SLITRK2 GPC1 LDLRAD3 SLC6A15 NCKAP1 KLHDC8B INAVA ST7 KCNJ6 MARK3 SLC4A5 TAGLN3 ID3 SLC2A12 MYT1 DZIP1L CECR2 KCNH3 MGAT1 ZCCHC7 INTS9 GNAI2 APBB1 ACTN1 PALLD AASS ARSF KCNMA1 BAIAP2L1 CNTN6 TMEM59 ARHGDIG PRR36 EVC CEP192 FAM131A SCN3A ANKRD13D SHANK2 ITPK1 VASH2 P2RX5 CCNG2 SF3A1 CACHD1 KCNIP4 CD44 ZIC2 DYNC2LI1 TIAM2 DCX NEDD4L ENAH TTYH2 TSPAN18 AGRN TRAPPC12 PXYLP1 AGTRAP RFX2 DLGAP2 E2F8 NSG1 SIRAL2 MPRIP NMNAT2 ELL KCNMB1 NIBAN2 SOX5 ESRRG TBC1D24 TMEM181 PCDH15 ARHGEF26 NES TMEM14C PPP1R13B PROX1 SRRM4 SNRPN PIK3C2B DOCK1 PPP1R15A SGCB DLG1 MID1IP1 ARID1B PRDM8 PRKRIP1 C1QL1 RBM47 PSTPIP1 PTPRE ATP8B2 ATP2A3 ZNF704 NFASC DGKI PARVA TFDP2 PLXDC2 GLI3 ANKIB1 IFRD1 RTN1 DNAH11 DOCK7 RYR2 MREG GCK MAPK6 CRMP1 SP8 MYO3A RFTN2 PCDH18 C21orf58 DYNLL1 PSD RIMBP2 YEATS4 VGLL4 CREM KCNB1 CIT MKRN3 CEP104 ATP6V0C SPON2 ALDH7A1 TG TANGO6 PCDH19 PRTG MTMR7 ITPKB NAV3 AKAP8L NPEPL1 ABCC4 ILF3 EMB ANK1 TMEM63B MOV10 ATP9A CCNY YWHAZ MINAR1 SIRPA GNAO1 SLA SELENOP CNTN4 RTN4RL2 PPP4R3A PDE1C ACAP3 CCND2 TCF20 LPAR1 CD47 AMIGO2 RRM2 CLU PLCG1 TLE5 CD163L1 EPN2 STK26 SMO FBLN7 MYL9 MFAP2 SIPA1L1 CDH4 EFCAB11 RGS20 DPYSL2 TACC3 SCN1A DAPL1 TTC9B SCRN1 MACF1 MRAS DUSP4 MEGF10 ATP5MG GRM4 EVI5L EIF5A RREB1 EBF1 SNAP25 GRIK3 BARHL2 APC ZNF367 CDC20 SEPTIN3 BCL6 TRIM45 FZD5 THBS3 ZDHHC22 HLF INSC CDC42SE1 GADD45B PTPRN CASKIN1 NDEL1 TENT2 GLIS3 BACH2 COL9A2 CPLX3 LTO1 CRB2 GNG2 PIK3AP1 CDHR1 SERAC1 KCTD10 AURKB COL27A1 GJA1 MSI1 HIVEP1 CBX1 SPNS2 CPLX2 NPR3 EBF3 SCN3B DGKB INSM2 JAM3 RAP1GAP2 KIFAP3 CD8A PHPT1 MYH7B ST6GALNAC3 ZNRF1 CRB1 AGAP2 BLVRB SEPTIN10 HSPA1A BICD1 CACNA1A CDT1 SCG3 MVB12B MSN FTO CLEC19A ADA2 TNRC6A METRN AKAP1 VWA5B2 P2RY1 CDKL1 P2RX3 PLPPR1 JADE1 ENOSF1 BAALC KCNH2 MTCL1 CLIP1 CSGALNACT2 ZKSCAN7 BSCL2 SLC25A29 CNGA3 IRX5 COMTD1 PLIN2 ISLR2 DGLUCY TENM2 EPHA4 HTR5A NEB RUSC2 USP51 SMG5 ARRB1 POLR2B TEKT1 PCBP4 CTBP2 RIMKLA PLEKHG1 NINL SEMA4D SETD5 VLDLR S1PR1 PHLDB1 CHRNA5 PPP1R14A RIMS2 ATP2B2 CNTN2 TBX2 ARMC9 NPM2 BTBD1 AXL TUBB6 STEAP1B MEF2C TIPIN DHRS3 EFNA5 RHOJ RRBP1 SYNE2 LHFPL4 ORAI2 ADCY8 SLCO3A1 KCNQ1 CSNK2B TANC1 PTCH1 VWC2L JUP PLSCR4 RASGEF1B KCNB2 EIF2AK3 ZFP36L1 FOXP1 SLAIN1 CPEB2 BAHCC1 SLC8A2 ERC1 EGFR TMEM123 ASAP2 NDRG3 MGAT5B PPP1R12B PCNX2 RGS12 CIAPIN1 UNC5D CNKSR2 PAK5 PRKCZ DIAPH3 PRPSAP1 PAX8 MAP2K3 CTNND2 DBF4 SLIT2 TCF7 CCN1 FEZF2 ADAMTS1 ADAMTS9 FOXP4 PPFIA3 ENO1 DHX57 STX1A GPR153 HELLS C17orf75 NETO1 EFNA4 SNCB PI4KA PREX1 AHCYL2 GALNT14 POLR2E GLT1D1 CDK6 SHROOM4 BTBD17 STAU2 RASGEF1C ANK3 TTPA OCIAD2 RNF220 LIN7A CHRNA4 CACNG7 HADH LDLRAD4 SHISA2 MFNG MAPKAPK3 PHACTR1 MLEC SHROOM3 MRPS27 IREB2 MGST2 ACACB DRC4 SLC37A1 CPE MAP4K3 COL19A1 PLK4 XKR7 KCMF1 EPB41L4A STC2 CEND1 SPRED2 RNF44 STAT5B FBLIM1 TMEM269 TGIF1 ST3GAL5 CADPS PRKN PLIN3 NPEPPS STARD3 PFKL PTH2 USP24 TSPAN7 TOX3 COL1A2 FGFRL1 CCDC120 SCN8A APCDD1 PAWR SSTR2 YES1 PDE4C MYO1B XRCC2 CALCRL ST18 RGMA DOP1A DDX25 RAB11FIP4 ATP6V1B1 SVOP CBFA2T2 GALP PLXNB2 NRG1 APBB3 SULT4A1 GUCY1A2 NYAP2 MGLL CHGA NAPA FARP1 EMP2 PRDM5 BCAT1 INA SRGAP3 SCN2A DDB2 SNTG1 TIMP3 CHID1 ABCC10 FEZ2 LIN28B ZEB2 RIMS1 EXT1 P3H4 SIAH1 PALMD BCL2L13 FGD4 PKNOX2 SEMA3D POU4F1 IQSEC3 SPRED1 SEZ6L HNRNPUL1 SLC2A13 TSPAN9 PDE4D TMEM132A TTC39C GAL3ST4 TPD52L1 BLACAT1 FAM20C TNXB TIMP2 VSIG10 LSS SYBU FYN FBXL7 HYDIN PIK3R3 ZMYND8 PLPP3 VEGFA CTTN GPHN NF1 ARHGEF7 ZNF491 DST ACYP2 CSMD1 IGSF9 FAM20A TTC3 CNTNAP4 GAB2 LRRC24 AKT3 FAM78B CDH12 SLC25A21 CACNA1E MICAL1 TNRC6C NFIB NUCKS1 CALM3 GRM3 DAPK3 SDC4 RIT2 SLC37A3 TTLL7 NRSN1 CA10 FNDC5 SLC38A1 BCL7C LRCH3 APLP1 CHRNA3 HAT1 CNR1 BSN SCAMP5 LURAP1L DBF4B MAP3K7 NXPH1 EPS8L1 FSCN1 CSNK1G2 GYG1 CDH10 ADAMTS3 RPL15 CCN2 TAMM41 SDK2 PUM1 PXDN SLCO1A2 LSR CFAP57 FAM149A SLC13A4 HECW1 PARD3 TRIOBP SAPCD1 TM9SF2 LMAN1 SYT4 ACTL6B RFX4 BARD1 ZHX2 PSD3 ATP1B3 CDCA7L ITGB8 DPYSL5 C2CD5 PBX3 SGIP1 PCBP3 NRP1 NOTCH1 USP20 CD58 SUSD6 FMN1 STXBP3 PPP1R21 CCDC141 SEMA6D PDLIM4 MROH1 CTNNBL1 XXYLT1 FHL2 KCNAB2 MIB1 PNRC2 TMEM271 SORT1 CDH3 PDE11A NECAB3 CDK14 SCUBE3 BCAR3 IFI6 ID2 PGBD5 IGDCC3 LRMDA PNPLA7 BAG6 GARNL3 RNF213 CA2 BMI1 MYH9 PRSS12 USP54 DLGAP1 KIAA0513 TULP4 MXRA7 GRB2 ATP1A3 TBC1D1 CNTN1 TP53I13 SPP1 PHF19 CMIP CHST15 RIIAD1 ZNF83 CLASP2 KIAA1217 CFAP47 NKAIN2 SFXN1 ERGIC3 TTBK1 PLEKHA6 FGF13 TTLL11 JUNB LOXL1 GPAT4 PUF60 HCN4 ARG2 ACER3 TACC2 DMD FBLL1 TMEM131L SEMA5A TUBA1C KLHL24 SPAG17 DKK1 FAM13C HMG20B MYO7A DNMT1 STRIP2 SLC38A2 FRMPD4 RSF1 PIRT DHX32 KMT5C RABEP2 SLC36A1 RASD1 SPATS2L ZMIZ2 OTULIN AGPAT4 NETO2 APC2 AIG1 TOR3A ST3GAL1 ANKRD7 GNG4 SUSD4 WHRN CCDC85A SSBP3 IFT74 RBMS3 APBA2 ATP2A2 PITPNM1 MEIS1 ERCC1 SIT1 PCBP1 CDH22 TRAF4 PCSK2 IGSF8 ARHGAP23 PTPRR ARHGAP22 ALDH9A1 SH3BP2 CSRP2 RAB2A NINJ1 CDK15 NLGN4X NEUROD1 WWC2 SERPINB6 CNN3 COL11A1 MXD3 UVRAG SLC6A1 MBP SIPA1L3 FBLN1 IFITM3 LAMA1 EFHD2 GPM6B NTM MAPRE2 PIANP CAST PTK2 NCAPH OGDHL TRIO ARHGEF17 GEM E2F7 ZNF496 SALL4 ARFGEF3 COG5 PRPH NTRK1 CYTH1 EHBP1L1 FBN2 DNAI1 GINS1 IGSF9B PAM NUAK1 DCLK1 USP7 PARP9 ONECUT1 DAAM1 CADM3 WDHD1 FBXO42 EEPD1 CCDC85C SLC6A2 LMTK3 TVP23A SMAD7 ZMYND10 TMEM179 PPM1H DYNC1H1 MVP RGS3 ADCY1 SPHK1 CNTLN GLI2 TTC23 DPYSL3 S1PR3 SLC8A3 AP3B2 KLHL32 SYNJ2 ZNF214 SCRT1 CDC25B GREM2 C1QTNF3 CUX1 MGAT4C CHRNB3 GAS7 MECOM FRMD4B ATP6V0A1 POU6F2 FABP7 FAM89A SYNGR3 FSTL4 ARHGEF2 NKAIN1 CSDE1 BIN1 TMEM209 TNFRSF1B ANKRD53 TBCA COL2A1 WFDC2 SMYD2 WDR70 ITIH4 ADD1 PACS2 SPTBN4 NAGK AHI1 RAB3C L1CAM ARHGAP15 CYP46A1 SUCLG1 R3HDM1 SV2B WSB2 SRPK2 ADCYAP1 MYO18A GRIK5 SH3BP4 NEDD1 INPPL1 RAB31 PLP1 EML1 CD99 SLC7A14 PPFIA4 MEIS2 TCAIM CKM JARID2 FGFR3 CACNA1B KCNN3 REEP2 FUZ FREM2 FOXI3 SCML4 ETV1 LEFTY1 PHACTR2 MRC2 CD24 MGST1 GIGYF2 PDLIM7 GPRIN3 TCF19 GRID2 SLC17A7 ISL1 ADCY3 EFCAB6 CDKN1C FAM111A LSM7 BRCA2 CAMK2B FABP3 CYP1B1 TRIP6 HNRNPL FLNC GADD45G STN1 SMARCA4 PAX6 C1orf232 ETS2 SLC35F4 SPAG9 MAST2 CREB3L1 RERE SGSM1 CUEDC1 KAT6A PITPNM2 SMARCA1 MMRN2 VCAN HERPUD1 UTRN SLIT1 SEMA6A SAXO6 ZNF850 CREG2 CNP UNC13D MAF ID1 PDLIM3 CRYM SIX5 GRIP1 WDR7 SLC41A2 ARSG BRCA1 TTYH1 TRPC4 P2RX1 SLC7A6 DUSP16 MGRN1 EPHB1 STARD13 TYRO3 GLB1L2 HOMER3 LRRC17 TH PFN1 SMYD3 RNF5 CSDC2 LRRN3 CORIN RNF31 ARHGAP33 RAP1GAP TRIM9 KCNN1 VPS8 PEX5L ALK PPP1R18 KIAA0930 PDE1B MCM7 SASH1 CAMKV ADAP1 ADAM22 ESYT2 TLE2 CIB4 METRNL S100PBP COCH ATRNL1 NIM1K TECPR1 CELF6 SH3BP5 ADRA1A STMN2 CYBRD1 ELMO1 CORO7 MCEMP1 DAB2IP PPM1L TRPM8 IDS GALNT2 GNPDA1 COL22A1 DACT3 FAM167A PFKFB4 HP1BP3 WNT5A TXNDC5 CBARP FBF1 NUCB2 RIPK2 FRY HDAC4 ARPP21 ZNF382 SOX2 ZIC1 PELI2 ABCA3 HMGA1 FOXP2 APPL2 RPS6KC1 ZNF215 GRHL1 GPI XKR4 NKPD1 ODF2 NCS1 SFRP2 ADAMTS7 DIO3 CYFIP2 PRELP KIAA0319L MMS22L FNIP2 CCDC3 FBXO41 RPS16 CRTAP CNN2 APBB2 DCC TMSB10 RAB30 LDB2 ADD2 SPPL3 GSG1L ADGRB3 NOTCH3 MNX1 XRCC3 C20orf203 MAGI2 NPHP1 TEKT2 IRX2 MERTK NCOR2 ZNF610 NBPF14 GRIN1 MXI1 ESPN CACNG2 KDM3B TMEM273 NFIA PCGF5 CLEC4G TMEM121B TTC12 HAP1 COL4A5 ANKS1B FAM228B PRMT1 POU2F2 MTOR FRMD3 ULK3 LSM8 ROR2 ANKRD28 ZFHX3 ELF2 PHGDH VPS13C ATP11A FBXO10 CDC42EP5 CNIH3 ZNF410 IFI27 DACH1 MPPED1 CFAP61 PRKAG2 CRTC1 HRC HJURP DPP6 CFAP298 CACNB1 NBPF26 KCNQ2 CNTRL UBE2E3 SEMA4G DNASE1L3 SPRY2 EFNA3 SLC1A2 KALRN NEK11 LMNB1 ARNT2 CCND1 LRP8 SIX6 ANKFY1 TP53INP2 FRMPD3 CYP26A1 RCAN2 MRE11 CDC6 NRXN2 TYMS KCNA2 ZFP36L2 TRAK2 CLIC1 CLSTN3 THRB FBXL16 ELFN1 STRA6 TRPM3 MAP4 ADAMTS6 SLMAP SULT1C4 TLNRD1 KCNK9 PLPP7 METAP1D ROCK2 CAMK2N2 RAPGEF2 ZNF765 ESPL1 ERICH3 NAV1 GRAMD2B ZMIZ1 TBCE CELF5 CACNB3 TMEM25 EZR KHDRBS1 LIG4 RBFOX1 FUT1 INSR GREB1 CPNE9 CP RBFOX3 TNK2 LAMB2 CCDC8 DNAJB2 ANLN NAV2 TPM2 ADAM11 ARHGEF40 DPY19L4 FXR1 NCAPD2 SORBS2 EPS8L2 XKR6 MYOCD GNG5 ACKR1 CNN1 KLHL14 FOS CRABP2 TRIP13 DNAJC18 SRL DOCK9 MTHFR ZFYVE1 CDH23 NCAPG2 HAS2 ELMOD1 ZMYM2 OAF ANKRD9 FRAS1 SEPTIN11 MFSD6 DGCR6L PDZRN3 ATOH7 SLC19A1 FBXL20 GNAS SPEF2 TDRD10 TGIF2 FHOD3 MINAR2 BOC TCAF1 FGF19 HAUS4 CCZ1 STX1B GAS1 EDC3 PCCA HRH3 ERO1A ERBB4 MCUB PARD3B LEF1 RIPOR2 FEZ1 IP6K2 SEL1L3 TRIM28 CPAMD8 SLC16A7 TUBA1A ZFP36 CREG1 DRD2 TUBB3 CLASP1 VOPP1 PPARGC1A SSX2IP DTX1 ARHGDIB AKAP13 ZBTB18 ATP2C1 PDGFRB EPHB4 GAP43 SYT1 KCNIP1 ISL2 NEURL1B IQGAP2 SNAP91 WDR1 HHAT FZD10 OSBPL5 VGLL3 MBD5 TFAP2B SCG5 SLC18A3 TLE3 ACSF2 NAALADL2 SHANK1 ZBTB7C LIFR ATP2B3 RAI2 STK24 IFT54 RCOR3 RCN1 GRIA2 TUBA4A NRP2 SMARCD3 EIF2B3 RXRG CAMK2A R3HDM2 NOL4L KLF7 UBE2G1 FUT8 SLC20A2 BCL2L12 NPLOC4 ZNF423 COPZ2 CAMSAP1 PRKD3 OSBPL9 GAREM2 SNX19 AFG1L WEE1 CNGB1 SORBS3 UTP4 NCKAP5 CCDC160 ULK1 POP1 CALD1 RBMS1 PLEKHA7 LOXL4 DMTN LIMK1 CTDSP1 CCDC171 TRAK1 CLVS1 SPINT2 KPNA6 TNFRSF10B INTU SH3GL2 COL18A1 TPM4 GJC2 AK5 STK39 KCNH8 C1orf21 PCDH7 ARHGAP42 PCGF3 MITF FMN2 STAG2 MEF2D SHC2 SYNRG CCDC136 COL9A1 SMARCA2 RPS6KL1 NPAS3 ADPRHL1 TLCD3B DENND1A ERC2 SLC26A6 DYNLT3 RAI14 PHYHIP MMP2 PDE7B YPEL4 TMEM67 HEBP1 PPP2R2B NOX4 RANBP17 PDZD2 DMXL2 PTGDS WWC1 MTMR1 ARID2 RHBDL3 LONP2 STK32A XDH GALNT8 SPSB4 UQCC1 RAB13 PPFIA2 PECR PPM1E PBLD ITSN1 TTI1 LHX4 VAT1 MN1 MMRN1 SMAD1 SLC6A3 GOLT1A RYR3 PDE7A ADGRG1 RARRES2 TNFAIP8 MAP2 HNRNPD PDGFD RNF19A ABR E2F5 MADD ANKRD13A ANKS1A GCNT2 PYGL BDNF ATP2C2 ST6GALNAC2 ZNF493 ASAP3 SMOC1 PODNL1 CASK ELP4 FLACC1 SPTBN2 ARHGEF10L ADARB1 REST TLK2 POLE3 ARHGAP6 TEC EPHA2 KAT6B IGF2BP3 SYNDIG1 POLR2L A3GALT2 SH2D6 PPP1R17 OPTN NEK6 PHACTR3 BAIAP2 ITM2B PRKCSH FAM135B TBC1D30 CUX2 FAM111B ASCL1 KLHDC8A R3HDM4 MTURN CNTNAP1 MFGE8 BCR SPIN3 CHD5 COL13A1 ST8SIA3 PROM1 COL4A6 RGL3 ARL10 LIN7B KCNK1 MAST1 LRRC10B DNASE2 ZDHHC11 TUB BEX1 BMPER TGFBR3 SHF INPP5A PTPN14 LITAF TTC7B MBOAT1 HDLBP TCF4 COL4A2 PKDCC NR4A2 RSBN1 ISYNA1 LINGO1 EPB41L2 ZCCHC24 ZMAT4 TRDMT1 MDK SNX4 IL13RA1 FARP2 FXYD3 DRGX NXN CORO1C SPIDR TMEM117 CACNA1G SLC1A5 CFAP36 PLA2R1 ADAMTSL1 PPP2R5E KIF5C RTN4RL1 BCAM PPP1R1A CHD3 TRAPPC9 SPOCK3 IGF1R ACTA2 PKD1L1 MAML3 NUMB FKBP1B GNG3 BID MLLT6 MPPED2 CAMTA2 AFAP1 TRMT9B TET2 PKP4 HES2 ME3 UXS1 GABRB2 CAPN2 BRSK2 ADGRA2 DPF3 GSE1 ZNF385A EYS PIK3R1 FOXN4 PLEKHM1 SUPT16H PDE2A AHCY NEK5 TCF7L2 MAPKAP1 ZNF532 TMEM63A FANK1 KCNG4 SLC2A4RG VPS41 BACE2 CLCN2 CCBE1 ATOH8 MAP1A UST ENTPD6 CNTNAP5 XPO1 MYT1L CFAP74 POLD3 NDE1 PNKD SWAP70 VSTM2L DDC AUTS2 DKK3 MAP6 ANO4 BCL2L11 ST6GALNAC5 DTX4 RDH11 RHOBTB2 CALB1 CATSPERG BICDL1 TPBG KCNS2 CORO2A ADGRV1 KCNK12 PMAIP1 ASXL3 NSD2 ACSL1 DLX2 GPM6A BDH2 STMN4 MYL6 SLC25A18 FBRSL1 RAD54B RILPL1 KCNMB2 PIP4K2A ARHGAP26 SNCG FBL NHLH1 USP48 SLC2A10 RFC5 TUBB SDK1 SMAD6 TNKS GLIS2 NAT16 PNISR MCC HSPA12A ITGB1BP1 CDK2AP1 NEGR1 MSRA ONECUT3 PIR FIGN LSMEM1 BCAP29 EXOC3L1 CCNA2 PPP2R5B WAC GLS MDFIC NAP1L5 SH2D3C KIF21B NR2E1 RABGAP1L LDB3 PTPRD MAP1B BACH1 CCDC88A CHKB MAP3K10 ITSN2 AJUBA GAL EPB41 RRAS HERC4 MECP2 PRUNE2 ATP1A2 SRCIN1 MSRB3 IGLON5 GPR149 PSMC3IP MOK CHD4 EHMT1 CNTN5 KLF16 RHBDF1 MINDY4 RILPL2 PBXIP1 SOX9 SPART BACE1 TMTC2 PRKACB TNPO2 LMO1 IFITM2 NSG2 SLC22A17 YBX3 ZNF608 PRPSAP2 ABL1 ATAD3C HTT CFAP46 TSC22D3 SCUBE2 RGS10 TRIM62 LIG1 STOML2 PDE10A FAM114A1 DAGLB ST3GAL2 MYCL AHDC1 SMIM18 PIKFYVE IRS2 PRMT8 KDM4B FHL1 ZCCHC2 NCOA2 TMEM130 GABRE IMPA2 VGF COL16A1 ANKRD65 GABBR2 INF2 DENND4C UHRF1 RALGPS1 TFCP2 NPC2 CCDC177 SCN9A ZNF804A SPARC SLC46A3 MRTFA EXTL2 UNC45A DYM POLA2 MYO9A TCP11L1 INSM1 FOXO1 ACSS3 CDC14A AACS TAGLN FAM81A ADD3 VAV2 GBA2 CXXC5 SLC39A6 TMEFF2 CELSR1 ITPRID2 KLRD1 HTRA1 CENPP PRSS35 GPX8 FANCL SERGEF PAK3 PTPRK STXBP1 TSPAN6 OLFM1 RAB14 ZIC5 PLCH1 MANEAL CHRNA1 EME1 GRM2 VPS53 OSBP2 CELSR3 CCDC102A POU4F2 SPATS2 RSPH9 INSYN1 VIPR2 NDRG4 TSPAN14 VASH1 PREX2 MAN1C1 SLC12A6 PTMS PRC1 CLCN4 MYO15A CAMSAP2 HOMER2 GSN RTN2 UBR5 PHKB ENOX1 DLX1 PDE9A ELFN2 PDZD7 HK2 HS3ST5 ABCC8 URI1 CADM2 CNKSR3 P4HA1 REXO2 MYLK IRX6 KIF21A CHST8 PATJ UNC79 MAP3K9 MCHR1 MAPK8IP1 SLC45A1 CLPB TRIP12 TCF12 PPIP5K2 GPR19 SPATA18 CDK18 TBC1D16 GATAD2A LTBP1 VPS37D RASA4 RAB26 SRSF1 SLC1A3 GABRG2 KLHL29 TUBB2A ZRANB3 CHD2 RGS8 GPR173 EYA2 RNF130 PCDH17 BMPR1B PDE4A KREMEN1 B2M SLC17A8 WWP2 FOXN3 NRXN3 NCAM2 FZD2 TNS3 SH2D4B LRRC8D LPIN1 ANGPTL1 NCAM1 KIF5A CORO2B ZNF483 CD81 SLC22A15 ACHE PDE3A GLRX CERCAM DLC1 RAP1GDS1 SAMD14 PBX1 MYO16 FAM110A SYN1 RORA CLIP4 SPIRE2 HERC2 LRP2 CTNNB1 KIAA1671 RUSC1 COPRS DCTN1 BEGAIN ILKAP HDAC9 EPHA7 CBFA2T3 SORCS1 LIMCH1 STON1-GTF2A1L CLDN5 FAM169A STON1 DIP2A BHLHE22 TRIM56 NCOA1 LHX2 TLE4 NRXN1 DUOX1 RUNX1T1 CPS1 TRAF3 PATZ1 HMGCLL1 SOBP DSN1 HYAL1 UNC13B TAC1 FRMD4A RUNDC3B CACNA1C HCFC2 DENND3 CELF3 CELF4 RAPGEF1 LRP4 DBNDD1 ADCY5 ARHGAP8 LRRC55 GTF2IRD1 NHLH2 FHAD1 CDH11 ANAPC11 HLA-E REM2
Column: 41467_2024_52335_MOESM8_ESM.xlsx-Supplementary_Figure_11c-gene

Genes (192): THRB FTO MICAL2 AJUBA CNN3 CARHSP1 ARHGEF10L ESPN PAX2 PPP1R12B SEMA4B CDK18 ANK3 PHYHIPL TTYH1 GNAT2 TXNDC11 IGDCC4 DLGAP3 EPB41 LMO1 EPHA8 KIAA1217 PLXNC1 CCDC85C KLRD1 LAMA1 MANEAL SPHK1 SPON2 DSCAML1 SEPTIN12 CLMN MOV10 MRLN GALNT14 TMCC2 TBX2 AKAP6 CHRNB4 IQSEC3 LMO3 CBX5 SLC46A3 INSM1 KCNE1 SPATA13 RYR2 SLC1A7 SCN3B UBE2F CNTN2 CACNA2D4 GRAMD1B TMEM260 SLC25A22 ARHGEF40 GIGYF2 RIPOR1 RGS8 CADM3 NCKAP5 SPAG17 TUBA1B PARVA CELF3 AKAP8L MEF2D PLCL2 EPHA10 NTM RD3 SDCCAG8 CLSTN1 USH2A KIRREL2 EML1 PRCD LHX4 CDH6 MCU PRICKLE2 ITGB1BP1 PLEKHA6 TOX3 GSG1 PDE4D TRPC4 MGAT5 GSG1L RGS2 MEGF11 SLC6A17 FA2H LOXL4 RXRG FAM107B ITPK1 INSYN1 NOL4L PTPRE FBXL16 GJD2 TENM4 FBRSL1 DLL4 LDLRAD4 ZEB2 DHRS3 FAM117A RAB26 SSH1 EPHA2 PRR5L ESPNL OLA1 CD19 UBE2Q2 IGSF21 DTX4 ECE1 IQSEC1 SOX6 CCDC60 ASCL1 CBFB TMEM63A PIK3AP1 GNB3 UBE4B RBP3 NRL COL9A2 EEF2K TANGO6 ATOH7 CLDN5 CNNM4 ROBO4 PDZD7 CABP5 NXPH4 BTBD8 BACE1 CHST8 SGIP1 PIK3C2B GNG4 GALC MYBPHL CROCC KIAA1614 YAP1 COL16A1 FGF19 GAS2L3 SOX2 SLC39A5 CELF2 ZBTB18 DDB2 DPYSL3 NDRG4 CBFA2T2 CRX NANOS1 NCOR2 GSE1 SNRPN LGALS3BP PSD CASZ1 FMN1 ISL2 ZDHHC22 NEURL1 ZNF385A LRIT1 ADAMTS1 CACNA1S NDUFS2 CACNB2 INHBE EXTL1 CRB1 DEPP1 TLCD3B ACAP3 MYO16 MACF1 PLPP3 DAPK3
Column: 41467_2024_52335_MOESM8_ESM.xlsx-Supplementary_Figure_14-target_gene

Genes (1027): POLRMT NCALD RANBP6 CEP295 MED8 IFT56 SDHB UTP15 PARP6 CLEC19A CBFB L3MBTL1 ZC3H18 XPO6 DPY19L4 JRK KIF13A PIBF1 DNAJC17 VASH1 TSSC4 MFSD11 MAML3 RMI1 SIK3 ZFYVE21 SUOX KCTD7 MAGI1 CARF STK38L LAMA1 PBDC1 IPO8 NUB1 LZTR1 SNRPF MOV10 HAUS6 EMG1 KANK1 WRN CHEK1 TCN2 SPCS3 ZIC1 SLC44A2 ENSA ODC1 SERPING1 SLC39A10 SPINT2 ENTREP3 FIBCD1 SEMA5A SUN1 MAST1 ABCD4 SAP30L DNPEP CIP2A WDR41 SCAF4 PDE4D MED23 RNF157 SARNP SYT5 CCDC150 TUBA1C SEMA6D RNF8 ABHD12 TMEM169 ZNF519 HDDC3 GTPBP8 FANCM ASPHD1 LSM14B TRNAU1AP SEPTIN9 CHRNB4 KLHL4 SEL1L GOPC ING2 PYGO1 VMP1 MVB12A FMN2 TBCK C19orf44 MRTFB BRCC3 NELFB CENPM CACNA1F MSANTD3 CSNK1G3 SPAG5 USP40 HMMR PROS1 MCM7 ZC3H7A SYPL1 CSTB CCNF MICAL3 CXorf38 LONRF1 HDAC9 UNC45A CIAPIN1 PARD3 PTAR1 POC5 YAE1 KDM1B TNRC18 MOSPD3 SLC35E1 SDC1 CERS5 ABHD17C POLR1A PARN TMEM134 KIF3A CENPW TRPM3 DMWD RIMS2 GMFB NUBP2 LMNA CCNK LIN9 ELMOD2 CMTR1 METTL8 STAU2 ORC6 APIP GTF2IRD2 ZNF827 RTL5 ZNF12 STAG1 CDH23 DPY19L2 SCAPER PSME2 LDAF1 PTPRK HPS3 ASGR1 PTK7 CLPTM1L GLI3 LRRC17 NHS MYBL1 ING1 HECTD4 KSR1 CCDC59 FAM228B PGGT1B LRCH3 AMD1 GALK2 ARHGDIB RND3 GSTZ1 RABL2B SSR1 SCYL3 HYOU1 KNL1 MPDU1 MAP3K11 LPIN1 TMEM135 CCSAP GRHPR RMND1 NMT2 ANKRD13B EEFSEC SLC25A44 LENG8 CCDC126 YIPF5 CREM FAM3C RRM2B ZNF253 EFNA4 AP2A1 CCZ1 APPL1 MLLT1 SGCE MINDY2 SAR1B CACNB2 BRI3 SLC1A2 HERPUD1 PTPRG SGF29 ATPAF1 RNF130 ACOX1 ABHD10 ATP1A1 TRMU ENOSF1 PRPSAP2 C12orf75 GLB1L2 BUB1B FAM20C GALC VPS8 TANK PDZRN3 RMDN3 STIM2 SNRNP40 SH2B1 CALCOCO1 CTIF HSPA14 MTA1 SP4 LLGL2 FNBP1 YBEY EIF3B NUF2 PPFIBP1 PURA URGCP ABI1 RIMKLB C18orf54 MFAP2 PGAP2 GRIK2 PIP4P2 TP53RK ACACA CBR4 FAM91A1 STARD10 RFC4 NUTF2 AP4B1 RUFY2 RPGRIP1 DGCR8 DLD TRAPPC12 BAALC DALRD3 WDTC1 SYNRG TLE4 WAPL MND1 THRA CMTM7 WDR76 PITHD1 KLRG1 OLFM2 ZNF718 PTPN2 LYAR ENC1 TROAP FMN1 NGLY1 C8orf76 SFT2D2 PHF10 DEPDC1 TOM1L1 CMC1 NIN AKAP8L ACAT1 PGS1 SEPHS1 RAD51AP1 TXNDC9 SLC7A6 SC5D NOL9 WNK3 IKBIP GLUD1 PLOD2 RAB3A IMP4 KRI1 ACYP1 FUCA2 PON2 L3MBTL3 MTSS1 SIRT3 MED22 CAMSAP1 CHCHD3 TAF2 USP48 BCL2L13 BMERB1 TBP SNX14 GPAM RIC1 COG5 CNOT10 ZNF200 OSTM1 TP53BP1 MYT1 PPT1 ECHDC1 DPP10 LRIF1 CHAMP1 SEC31A TRRAP SQSTM1 PRKACA SENP7 COQ10A CCDC28B PIAS2 ACP2 EGFR POLR1G DPF2 MIMS1 ATR SMAP2 RAD54L2 SOS2 RAB6B MTG1 STK25 BRCA1 ZC3H8 PFN2 TERF2 TTLL1 MPV17 CCDC106 UBE2T TENT2 SLC35A5 JAM2 CRKL DHRS3 ANKRD28 CCS EMC8 COL4A2 PLEKHM3 FUOM ATXN7L2 CYB5A SYS1 NEK2 NFKBIA CCDC85C GATAD2B KGD4 ANKIB1 TCF7 ZBTB16 FAM221A EIF4ENIF1 ME2 BRD3 CDK16 TSLIG1 RAP1GDS1 NEK7 ZNF814 NUP205 TMEM138 DIS3L FDFT1 UGP2 RAB4A SEMA3C UBAP2L ITGB3BP XKR6 SMIM26 DNAJC16 POLK CAAP1 HMGXB4 DIXDC1 SPA17 GNAI1 NEMF TAF1B SMIM14 DNAJB12 MPHOSPH6 NME6 CDC50A STRIP1 ARHGEF7 LIMA1 SPPL2B AK4 MEIS2 PCCA FAM184A MRPL11 ASPSCR1 ZNF441 ATOX1 BZW1 AKAP10 CA14 TDP2 CRCP BROX ARMC8 LIN54 PIK3R3 LRPPRC RPAP3 CCAR2 PPP1R8 NAT10 GPM6B PTGFRN URI1 BCL11A CLDND1 FBXO36 PTPRJ DERA C1orf21 MTPAP PUM2 ERGIC1 RFX2 UFC1 TMEM9 LRRIQ1 FNTA XTBD1 COLGALT2 RNH1 NTHL1 PMPCA MIF4GD CRB2 CROT CDK2 FN3K FBXO42 SULF1 SGO2 GGCX SLX9 VTI1A POLR1B AP4E1 BTBD10 UBE3D SLC25A26 PACSIN1 TPP2 SLC35A3 FUNDC1 ZNG1A MTMR4 CSAD SH3YL1 IST1 RUFY1 ALAS1 TRIM2 CDH20 THAP12 PARD3B BLOC1S6 ASXL2 AP3S1 TMEM101 ANKZF1 CMC2 LRRFIP1 RNFT2 ZNF713 DMXL1 NAA50 CERKL CRBN NDUFAF7 TATDN3 POLR2C PPP4R1 SRGAP1 COQ9 RNF214 SLC39A9 FLYWCH2 RBSN CELSR2 SPATS2 TMEM263 WASHC4 ADAM17 COL23A1 NDUFA3 AP2A2 ZNF184 SETD4 PRPF38A SDK1 DYNLT2B RSRC1 DNASE1 SYT14 ATP9B ZNF776 IP6K2 PNRC2 NPAT RBBP8 ARSD CSPP1 ZCCHC10 MORN2 NSG1 ZWINT GFER CTBS EYS GLT8D1 METTL16 SPNS1 SFXN1 GRIA4 TMEM167B RABEP1 SCAMP4 EHBP1 PRR3 PREPL UCK2 NUP133 BCAM TPM1 PRELID2 DHFR PLK4 NMT1 PLXNC1 SEPTIN6 SLC35A2 CEP95 UBXN2A GULP1 MED25 ISL2 OXA1L SLC37A3 GIPC1 RASSF7 REPS1 SPPL2A SH3D19 VAPB POR SYMPK TSC2 SCG5 RNF175 DHDDS SINHCAF GTF3C2 NOSIP TACC3 EEF2K DUSP14 MAN2C1 SPIN2B MXD1 PHF6 RSRC2 TTC21B COG4 WRNIP1 ACSL4 ZNF561 EPS15 EIF2B4 GMCL1 TCOF1 PDE4B BTBD8 PPM1B SMAD2 CACNA2D2 GLDC MICU1 STARD3 MRPS2 MCM8 LRP10 TMEM106B FBLN1 ZNG1B LSR EPC2 PAN3 MFSD12 UPF2 THAP7 SKIDA1 ELP4 SMAP1 DHCR24 TRO RBM45 DNAAF3 EPG5 NDUFAF2 MAP3K13 CDCA3 USPL1 UCHL5 WDPCP WDR73 HDDC2 ANTXR1 ECT2 RIOX2 DDB2 SMIM1 TPST2 SLC66A2 PRMT5 IMPDH2 TICRR ETAA1 MAP7 GOT2 ZNF26 HINFP UFD1 GPR137C SLC25A38 NBEAL1 AEN SLC9D1 NHSL2 CRTC3 PPP1R7 DNAAF10 POM121C SAMD4B ZCCHC9 ACAD9 LCMT1 ENTPD4 HEXA ZCCHC7 ISCA1 FBXL2 RMP64 HNRNPL CPLANE1 MTERF2 BMPR1A PCNX1 KLC1 CCNYL1 ARFGAP1 SIRT2 ABCC10 PUM3 PLAG1 SEC22C GPCPD1 ZNF138 CDIPT ASRGL1 NDUFS1 TRMT10A MYSM1 KAT8 SAE1 SERP1 TPGS2 MACROD1 PPIL3 AP1M1 NUCB1 APTX TATDN1 NECTIN2 RADX UTP6 TIAM2 ATF7IP2 NMRAL1 PSMC3IP SASH1 CFAP298 MIA2 SRPRA OGG1 RETREG3 DELE1 ZNF507 ESYT1 ELF1 GALNT11 MED21 KAT2B SLC2A11 CCNB2 ZNF587 MTHFD2 SAP130 PDXDC1 SOS1 SNIP1 ZNF334 USH2A IPO11 RAB5B KHDC1 TMEM254 PIK3C3 CADPS SLC20A2 RWDD3 MAP9 UBN1 SGIP1 UBAC1 ADAR DENND2A TECR ATP6V0D1 DYRK1B TOM1 HSPH1 MAP1S NECAB2 NT5C2 URM1 SVBP LRATD1 AOPEP COG6 NCAPG CFAP36 NBPF1 APBB2 DNAJB6 MSMO1 ADAM11 LIG1 TTC39C ATF3 BTBD1 MDM2 CXCL12 TOX2 AEBP2 GATB CDK5RAP2 RNF10 MON1B MXRA7 EIF2A RPP38 ZNF224 GART PSME1 EMC1 ESPN RPS6KA5 GUSB MAP3K3 DTWD1 MMS19 PABPC5 NENF OGFR EYA2 AGTRAP CINP OGFOD1 NIPSNAP2 PHTF2 MBD1 KIF20A COLEC12 FOXRED1 C11orf58 SLC37A4 MYO10 PSEN1 FEZ1 OSBPL2 DLG2 MATCAP1 ZNF346 SCRN3 PSMD10 SNX27 HMCES ADM ANKLE2 TUBGCP2 LARP7 ALKBH3 FKBP10 RASSF1 FECH IVD GRB2 NEDD1 SENP1 BBIP1 CHCHD7 ABI2 PGM1 TMUB1 TSEN15 VPS13D NDUFAF5 MRPS25 ABLIM1 THADA RALGAPB PPFIA2 PKDCC MRPL27 EML4 SAV1 BTAF1 MOB1B CCDC160 METTL17 C2orf68 MBNL1 PRKACB DFFA POGLUT1 TSN PIF1 CNOT12 CGN DUSP16 SNX7 ARSG CLASRP AADAT RHOT1 C21orf91 FARP1 GTF3C3 FLNB TFAM SZRD1 CCDC12 SLC30A6 FLYWCH1 PLAA DUT WBP2 BOC PRIM2 DGKZ CECR2 CSNK1D DEPDC1B STARD4 CRIP2 CCNA1 ESRRG AKT1 UBE2O TPM2 STRN3 RAF1 ARCN1 NOL10 CASZ1 SSBP2 MAZ CDK5RAP3 COPS7B SMC6 AGAP3 FNDC3B KALRN UBTF GUF1 PLCE1 ACAP3 TRIM27 LHX2 BUB1 SMNDC1 DNMT3B COQ7 SLC6A15 UGGT1 DRG1 COL11A1 PACRGL ITGA6 BRPF3 MTIF2 METTL6 UNKL ALG3 TCEAL3 MEGF6 ITFG2 TAF8 STYX SECISBP2L PDLIM7 IQCB1 EPN1 YIPF3 PICALM MFSD8 RCVRN TBC1D5 GSTCD TMEM201 AK3 LTBP4 MSH2 ZNF430 IQCE TRIOBP ZNF830 CYRIB PCCB KPNA1 NUP85 FIGNL1 TRMT13 HEY1 NECAP2 MXD3 ZNF480 TTBK2 DDHD2 JAKMIP2 GPR135 HPS4 RNF207 ELOVL6 TDG TMTC2 BIRC2 RAB3IP KDELR2 WFDC2 SMARCAL1 ZNF544 STAT2 MSANTD4 TSPYL2 THAP9 NKAPD1 ADISSP CLIC4 TPST1 NFAT5 DCLK1 SPAG4 CRX ADPGK AGRN CD59 ZNF317 USP28 WDR43 COP1 PPP4R4 EXOSC3 TRMT10B SRD5A3 PPP2R3A ZNF141 SETMAR PGAM1 TLN1 MOSPD1 FHL2 LRR1 MATCAP2 DDX55 FOXK2 CD164 DNAJC1 ZNF616 PBK FLAD1 SLC26A11
Column: 41467_2024_52335_MOESM8_ESM.xlsx-Supplementary_Figure_15a-gene_id

Genes (75): ZNF740 ZBTB32 ZBTB14 MSC FEV ZNF460 ELK3 ETV5 SP9 PITX2 HES1 ETS2 E2F6 ZIC3 KLF2 SP8 TFAP2A ELK4 TCFL5 TFAP2B KLF4 CTCFL EGR2 ZNF274 MZF1 SP2 KLF15 ELK1 GSC2 NEUROG2 HES5 EGR1 KLF14 TFDP1 NRF1 SMAD5 KLF17 MAZ SP4 ZNF682 GSC ZIC4 FERD3L PITX3 ZIC1 TFAP2E SP1 SP3 KLF9 HINFP FLI1 ERG ERF ZBTB7A KLF16 KLF11 KLF5 ZNF263 INSM1 ZNF148 ETS1 E2F4 ETV3 NEUROD1 TFAP2C EBF3 HEY2 EGR3 EGR4 CREM YY2 ZFP57 KLF6 ETV6 ZIC5
Column: 41467_2024_52335_MOESM8_ESM.xlsx-Supplementary_Figure_16a-motif_name

Genes (49): THRB HINFP TFCP2 SP1 KLF2 EGR2 MAZ PAX5 TFAP2A SP3 SP4 KLF16 TFDP1 KLF3 TFAP2C KLF15 TFAP2B KLF5 GCM2 E2F6 ZBTB14 TCFL5 PLAGL2 EGR1 ZBTB7A SP9 KLF14 ZNF740 NRF1 KLF4 KLF9 RREB1 ATF3 GLIS2 VEZF1 EGR3 KLF11 GLIS1 SP2 ZNF263 ZNF148 GRHL1 ZNF460 SP8 KLF10 KLF6 EGR4 CTCFL PLAG1
Column: 41467_2024_52335_MOESM8_ESM.xlsx-Supplementary_Figure_16b-motif_name

Paper: PMC11399327 (part 2 of 3)
